Gene lists read by software from the paper's tables and supplementary files (Rummagene). Names were converted to human gene symbols, whatever the organism studied; row order is not kept.

Genes (957): ARK2C, CAVIN3, CNOT9, COP1, CPLANE2, MNMIP1, NECTIN2, OBI1, PLPBP, PRAG1, PRKAR2A, PRKAR2B, PRKCD, PRKCI, PRKCSH, PRKD1, PRKRA, PRL, PRLR, PRM1, PRMT1, PRMT6, PRMT7, PROCA1, PROCR, PROM1, PROM2, PROS1, PROX1, PROX2, PRP4K, PRPF18, PRPF38B, PRPF39, PRPF40B, PRPH, PRPS1, PRPSAP2, PRR12, PRR13, PRR15L, PRR16, PRR20E, PRR21, PRR3, PRR32, PRR36, PRR5, PRRC1, PRRC2A, PRRC2B, PRRC2C, PRRT2, PRSS12, PRSS16, PRSS22, PRSS23, PRSS38, PRSS48, PRSS8, PRUNE2, PRX, PSAT1, PSD, PSD3, PSD4, PSEN1, PSEN2, PSKH1, PSMA1, PSMA5, PSMA6, PSMB1, PSMB10, PSMB2, PSMB4, PSMB7, PSMB9, PSMC6, PSMD1, PSMD2, PSMD4, PSMD7, PSMD8, PSMD9, PSMF1, PSMG2, PSMG4, PSRC1, PSTPIP2, PTAFR, PTBP1, PTBP2, PTBP3, PTCD1, PTCH1, PTCHD4, PTEN, PTGER2, PTGER4, PTGES3, PTGFR, PTGR1, PTGR2, PTGS2, PTH1R, PTK2, PTK2B, PTMA, PTMS, PTN, PTP4A1, PTP4A2, PTPN1, PTPN12, PTPN13, PTPN14, PTPN2, PTPN21, PTPN23, PTPN3, PTPN4, PTPRA, PTPRB, PTPRC, PTPRD, PTPRE, PTPRF, PTPRG, PTPRJ, PTPRK, PTPRO, PTPRQ, PTPRR, PTPRS, PTPRU, PTPRZ1, PTRH2, PTTG2, PTX3, PUF60, PUM1, PUM2, PURG, PUS7, PWWP2B, PXK, PXMP2, PXMP4, PXN, PXYLP1, PYCR2, PYCR3, PYGB, PYGL, PYGO2, PYM1, PYROXD2, PYURF, PZP, QKI, QRFP, QRFPR, QRICH1, QRSL1, QSOX1, QTRT1, QTRT2, R3HDM2, RAB10, RAB11A, RAB11FIP1, RAB11FIP2, RAB11FIP3, RAB11FIP4, RAB13, RAB14, RAB15, RAB17, RAB18, RAB1A, RAB1B, RAB20, RAB21, RAB23, RAB24, RAB26, RAB27A, RAB27B, RAB28, RAB30, RAB31, RAB33A, RAB33B, RAB35, RAB36, RAB39A, RAB39B, RAB3A, RAB3B, RAB3D, RAB3GAP1, RAB3IP, RAB40B, RAB40C, RAB43, RAB4A, RAB4B, RAB5A, RAB5B, RAB6A, RAB7A, RAB8A, RABEP1, RABEP2, RABGAP1, RABGAP1L, RABGEF1, RABIF, RABL3, RAC1, RACGAP1, RAD18, RAD23A, RAD23B, RAD51AP2, RAD51B, RAD52, RAD54B, RAD54L, RADIL, RAF1, RAG2, RAI1, RAI14, RALB, RALBP1, RALGAPA2, RALGPS1, RALGPS2, RALY, RALYL, RAMP1, RANBP10, RANBP17, RANBP2, RANBP6, RANBP9, RANGRF, RAP1B, RAP1GAP, RAP1GDS1, RAP2A, RAP2B, RAP2C, RAPGEF1, RAPGEF2, RAPGEF3, RAPGEF5, RAPGEF6, RAPH1, RARA, RARB, RARG, RARRES1, RARS1, RASA1, RASA4B, RASAL1, RASAL2, RASD1, RASEF, RASGEF1A, RASGRF2, RASL11A, RASL11B, RASSF1, RASSF10, RASSF3, RASSF5, RASSF7, RASSF8, RAVER1, RB1CC1, RBBP4, RBBP5, RBBP8, RBBP8NL, RBCK1, RBFA, RBFOX2, RBL2, RBM10, RBM14-RBM4, RBM23, RBM24, RBM26, RBM27, RBM33, RBM39, RBM4, RBM43, RBM44, RBM45, RBM47, RBM5, RBM8A, RBMS2, RBMXL1, RBMXL3, RBP3, RBPJ, RBPMS, RBSN, RBX1, RC3H1, RCAN3, RCBTB2, RCC2, RCL1, RCN1, RCN2, RCN3, RCOR1, RCOR2, RCOR3, RCSD1, RD3, RDH10, RDH12, RDH16, RDX, RECK, REEP3, REEP4, REEP5, REG3A, REG3G, REL, RELA, RELB, RELL1, RELN, RELT, REM2, REP15, REPIN1, REPS1, RER1, RERE, REST, RETSAT, REV1, REV3L, REXO1, REXO2, REXO4, RFC1, RFC2, RFC3, RFC4, RFC5, RFESD, RFK, RFPL2, RFPL4A, RFPL4B, RFTN1, RFTN2, RFX1, RFX2, RFX3, RFX4, RFX5, RGL1, RGL2, RGMA, RGPD1, RGPD5, RGS1, RGS10, RGS12, RGS13, RGS18, RGS2, RGS21, RGS22, RGS3, RGS5, RGS7BP, RGS8, RHAG, RHBDD2, RHBDF1, RHBDL2, RHEB, RHEBL1, RHOA, RHOB, RHOBTB1, RHOBTB2, RHOBTB3, RHOC, RHOD, RHOF, RHOH, RHOT1, RHOU, RHPN2, RIC1, RIC8B, RICTOR, RIIAD1, RILP, RILPL2, RIMKLA, RIMKLB, RIMS1, RIMS2, RIN2, RIN3, RIOK1, RIOK2, RIOK3, RIPK1, RIPK4, RIPPLY2, RIT2, RLBP1, RMDN1, RMDN2, RMDN3, RMI1, RMND5A, RNASE4, RND1, RND3, RNF103, RNF11, RNF113B, RNF122, RNF125, RNF126, RNF13, RNF130, RNF133, RNF135, RNF138, RNF139, RNF141, RNF144B, RNF145, RNF146, RNF149, RNF150, RNF168, RNF181, RNF185, RNF186, RNF187, RNF19A, RNF19B, RNF2, RNF20, RNF208, RNF212B, RNF223, RNF224, RNF225, RNF24, RNF25, RNF32, RNF34, RNF38, RNF4, RNF41, RNF43, RNF7, RNFT2, RNGTT, RNH1, RNLS, RNPEP, ROBO1, ROBO2, ROCK1, ROCK2, ROGDI, ROR2, RORB, RORC, RPA1, RPA3, RPA4, RPAIN, RPAP3, RPEL1, RPF2, RPGRIP1, RPGRIP1L, RPL10, RPL10A, RPL15, RPL17, RPL22, RPL22L1, RPL23A, RPL24, RPL27, RPL30, RPL31, RPL36, RPL37A, RPL41, RPL5, RPL9, RPLP1, RPLP2, RPN1, RPP14, RPP30, RPP38, RPRD1A, RPRD2, RPRM, RPRML, RPS10, RPS13, RPS14, RPS19, RPS19BP1, RPS23, RPS24, RPS26, RPS27, RPS27A, RPS29, RPS4Y1, RPS6, RPS6KA3, RPS6KA5, RPS6KA6, RPS6KC1, RPSA, RPSA2, RPTOR, RPUSD3, RPUSD4, RRAS, RRBP1, RREB1, RRM1, RRM2, RRM2B, RRP12, RRP15, RRP7A, RSAD1, RSBN1, RSBN1L, RSF1, RSL24D1, RSPRY1, RSRC1, RSRC2, RSRP1, RSU1, RTBDN, RTKN, RTKN2, RTN2, RTN3, RTN4, RTN4RL1, RTN4RL2, RTTN, RUBCN, RUFY1, RUFY3, RUNDC3B, RUNX2, RUSC1, RUVBL1, RWDD3, RXFP4, RXRA, RYBP, RYR2, S100A10, S100A11, S100A13, S100P, S100Z, S1PR2, SAA4, SAC3D1, SACM1L, SAE1, SAFB2, SALL3, SAMD1, SAMD11, SAMD13, SAMD4B, SAMD5, SAP18, SAPCD2, SAR1A, SAR1B, SARAF, SASH1, SAT1, SAT2, SATB2, SATL1, SAV1, SAXO1, SAXO2, SAYSD1, SBF2, SBK2, SBNO1, SBSPON, SC5D, SCAF11, SCAF8, SCAMP3, SCAND1, SCAP, SCARB1, SCARB2, SCCPDH, SCD, SCFD1, SCFD2, SCG5, SCGB1A1, SCGB1D1, SCGB3A1, SCGB3A2, SCGN, SCIMP, SCIN, SCLT1, SCMH1, SCML4, SCN10A, SCN11A, SCN1A, SCN8A, SCN9A, SCNN1A, SCNN1B, SCNN1G, SCOC, SCP2, SCRN1, SCRT2, SCYL1, SCYL2, SCYL3, SDC1, SDC2, SDC4, SDCBP, SDE2, SDF4, SDHAF2, SDHAF3, SDHAF4, SDHB, SDHC, SDR39U1, SDR9C7, SEC11A, SEC14L1, SEC14L5, SEC16B, SEC22A, SEC22B, SEC22C, SEC23A, SEC23IP, SEC24C, SEC24D, SEC61A1, SEC61A2, SEC63, SECISBP2, SECISBP2L, SECTM1, SEH1L, SEL1L, SELE, SELENBP1, SELENOK, SELENON, SELENOP, SELENOT, SEMA3A, SEMA3B, SEMA3C, SEMA3D, SEMA3E, SEMA3F, SEMA4A, SEMA4B, SEMA4D, SEMA4G, SEMA5B, SEMA6A, SEMA6D, SENP2, SENP5, SENP7, SENP8, SEPHS1, SEPTIN11, SEPTIN9, SERAC1, SERBP1, SERF1A, SERF2, SERINC4, SERINC5, SERP1, SERP2, SERPINB1, SERPINB6, SERPINC1, SERPIND1, SERPINI1, SERPINI2, SERTAD1, SERTAD2, SERTAD3, SESN2, SESN3, SESTD1, SET, SETBP1, SETD2, SETD3, SETD4, SETD5, SETD7, SETD9, SETDB1, SETX, SEZ6, SF1, SF3A3, SF3B2, SF3B6, SFMBT1, SFN, SFR1, SFSWAP, SFT2D2, SFTPA2, SFXN3, SFXN5, SGCE, SGCZ, SGK2, SGK3, SGMS1, SGMS2, SGO1, SGPL1, SGPP1, SGSM1, SGSM2, SGSM3, SH2B1, SH2B3, SH2D1A, SH2D3A, SH2D3C, SH2D4A, SH2D4B, SH2D6, SH3BGR, SH3BGRL2, SH3BGRL3, SH3BP4, SH3GL2, SH3GLB1, SH3GLB2, SH3PXD2A, SH3PXD2B, SH3RF1, SH3TC1, SH3TC2, SHANK2, SHARPIN, SHB, SHC1, SHCBP1L, SHD, SHISA4, SHISA5, SHKBP1, SHOX2, SHPRH, SHQ1, SHROOM2, SHROOM3, SHTN1, SI, SIAH1, SIAH2, SIDT1, SIDT2, SIGLEC15, SIGLEC16, SIK2, SIK3, SIL1, SIM1, SIM2, SIN3A, SIPA1L2, SIPA1L3, SIRT3, SIRT4, SIRT5, SIVA1, SIX1, SIX4, SIX5, SKA1, SKA2, SKAP2, SKIDA1, SKIL, SLAIN1, SLAIN2, SLBP, SLC10A1, SLC10A4, SLC10A5, SLC10A6, SLC11A2, SLC12A2, SLC12A5, SLC13A1, SLC13A2, SLC13A3, SLC16A1, SLC16A11, SLC16A14, SLC16A3, SLC16A5, SLC16A7, SLC16A9, SLC17A2, SLC17A4, SLC17A7, SLC17A8, SLC19A1, SLC19A2, SLC1A1, SLC1A2, SLC1A4, SLC1A5, SLC1A7, SLC20A2, SLC22A10, SLC22A15, SLC22A16, SLC22A23, SLC22A31, SLC22A4, SLC23A1, SLC23A2, SLC24A4, SLC25A1, SLC25A10, SLC25A11, SLC25A12, SLC25A13, SLC25A16, SLC25A18, SLC25A19, SLC25A20, SLC25A23, SLC25A24, SLC25A25, SLC25A26, SLC25A28, SLC25A29, SLC25A3, SLC25A30, SLC25A31, SLC25A32, SLC25A33, SLC25A34, SLC25A35, SLC25A36, SLC25A37, SLC25A38, SLC25A39, SLC25A42, SLC25A43, SLC25A44, SLC25A45, SLC25A46, SLC25A52, SLC26A1, SLC26A2, SLC26A3, SLC26A5, SLC26A6, SLC26A7, SLC26A9, SLC27A1, SLC27A2, SLC27A3, SLC27A5, SLC27A6, SLC28A1, SLC28A3, SLC29A1, SLC29A2, SLC29A3, SLC2A1, SLC2A12, SLC2A13, SLC2A4, SLC2A4RG, SLC2A7, SLC2A8, SLC2A9, SLC30A1, SLC30A10, SLC30A3, SLC30A6, SLC30A8, SLC30A9, SLC31A2, SLC33A1, SLC34A1, SLC34A2, SLC35A3, SLC35D1, SLC35E1, SLC35E2B, SLC35E3, SLC35F2, SLC35F5, SLC35F6, SLC36A1, SLC36A2, SLC36A4, SLC37A1, THAP12
Column: 41467_2026_77701_MOESM5_ESM.xlsx-Table_S3-Unnamed_7

Genes (915): AFG2A, CATSPERQ, CDC50A, CDC50B, CEMIP2, CNOT12, DENND2B, DMAC1, DYNLT5, ELOA, FAABTP, FYRD1, IFT54, ITPRID2, LHFPL7, MACO1, MTCL2, PEDS1, PGAP4, PGAP6, PIP4P1, PIP4P2, RXYLT1, SLC35D4, SLC37A2, SLC38A1, SLC38A10, SLC38A11, SLC38A2, SLC38A4, SLC38A6, SLC38A8, SLC38A9, SLC39A1, SLC39A10, SLC39A11, SLC39A14, SLC39A4, SLC39A6, SLC39A8, SLC39A9, SLC3A1, SLC3A2, SLC40A1, SLC41A1, SLC41A2, SLC43A1, SLC43A2, SLC44A1, SLC44A2, SLC44A3, SLC44A4, SLC45A1, SLC45A3, SLC45A4, SLC4A10, SLC4A2, SLC4A4, SLC4A7, SLC4A8, SLC52A3, SLC5A12, SLC5A4, SLC6A11, SLC6A15, SLC6A20, SLC6A4, SLC6A6, SLC6A7, SLC6A9, SLC7A11, SLC7A13, SLC7A14, SLC7A2, SLC7A5, SLC7A8, SLC8A2, SLC9A1, SLC9A7, SLC9A8, SLC9B1, SLC9D1, SLCO1A2, SLCO1B1, SLCO1C1, SLCO2A1, SLCO2B1, SLCO4A1, SLCO4C1, SLCO5A1, SLFN5, SLFNL1, SLIT2, SLITRK1, SLITRK3, SLITRK5, SLITRK6, SLK, SLMAP, SLN, SLTM, SLX1A, SLX1B, SLX4, SMAD1, SMAD2, SMAD3, SMAD4, SMAD6, SMAD7, SMAGP, SMAP2, SMARCA1, SMARCA2, SMARCA4, SMARCA5, SMARCC1, SMARCC2, SMARCD1, SMARCD2, SMC1B, SMC2, SMC3, SMC4, SMC6, SMCHD1, SMCO1, SMCO3, SMCO4, SMDT1, SMG1, SMG6, SMG9, SMIM14, SMIM17, SMIM18, SMIM20, SMIM23, SMIM24, SMIM35, SMN1, SMNDC1, SMPD1, SMPD3, SMPDL3A, SMS, SMTN, SMU1, SMUG1, SMURF1, SMURF2, SMYD2, SMYD3, SNAI2, SNAP29, SNAP47, SNAPC2, SNAPIN, SND1, SNN, SNRK, SNRNP70, SNRPA1, SNRPB2, SNRPC, SNRPD1, SNRPD2, SNRPE, SNRPF, SNRPG, SNTB2, SNTG1, SNUPN, SNX10, SNX14, SNX15, SNX16, SNX22, SNX27, SNX29, SNX3, SNX30, SNX32, SNX4, SNX5, SNX7, SNX8, SNX9, SOAT1, SOCS3, SOCS5, SOCS6, SOD2, SOD3, SORBS1, SORBS3, SORD, SORL1, SOS1, SOS2, SOSTDC1, SOWAHA, SOWAHB, SOWAHC, SOX13, SOX4, SOX5, SOX6, SOX9, SP1, SP100, SP110, SP3, SP4, SP7, SPACA6, SPAG1, SPAG16, SPAG17, SPAG4, SPAG7, SPAG9, SPARC, SPARCL1, SPAST, SPATA12, SPATA13, SPATA16, SPATA2, SPATA20, SPATA24, SPATA2L, SPATA31A3, SPATA7, SPATA9, SPATC1, SPATS2, SPATS2L, SPCS1, SPCS3, SPDEF, SPDYC, SPDYE1, SPDYE2, SPECC1, SPECC1L, SPEF2, SPEN, SPG21, SPHK2, SPIC, SPICE1, SPIDR, SPIN1, SPIN2B, SPIN3, SPIN4, SPINK1, SPINK14, SPINK2, SPINK5, SPINT1, SPINT2, SPIRE1, SPIRE2, SPMAP2L, SPMIP10, SPNS2, SPNS3, SPOCK1, SPOCK2, SPOCK3, SPON1, SPOP, SPOPL, SPP1, SPPL2A, SPPL3, SPRED1, SPRED2, SPRR2F, SPRY1, SPRY2, SPRY3, SPRYD3, SPRYD7, SPSB1, SPSB2, SPTBN1, SPTLC1, SPTLC2, SPTSSB, SQSTM1, SRC, SRCAP, SRCIN1, SRD5A3, SREBF1, SREBF2, SREK1, SREK1IP1, SRF, SRFBP1, SRGAP1, SRGAP2, SRGAP3, SRI, SRL, SRP14, SRP54, SRP72, SRP9, SRPK2, SRPRB, SRPX2, SRRM1, SRRM3, SRRM4, SRSF1, SRSF10, SRSF12, SRSF3, SRSF4, SRSF5, SRSF6, SRSF7, SRSF9, SS18, SS18L2, SSBP2, SSBP3, SSBP4, SSH2, SSH3, SSPN, SSR1, SSR3, SSTR2, SSX2IP, ST13, ST18, ST3GAL1, ST3GAL6, ST6GAL1, ST6GALNAC5, ST6GALNAC6, ST7, ST7L, ST8SIA1, ST8SIA4, ST8SIA6, STAB2, STAG1, STAG2, STAMBP, STAP2, STARD13, STARD3NL, STARD4, STARD9, STAT2, STAT3, STAT6, STAU1, STAU2, STBD1, STC2, STEAP2, STEAP4, STIL, STIM2, STIP1, STK11IP, STK16, STK17A, STK17B, STK24, STK3, STK31, STK35, STK38L, STK39, STK40, STMN1, STMN4, STMND1, STOM, STON1-GTF2A1L, STON2, STOX1, STOX2, STPG2, STRADA, STRBP, STRIP2, STRN, STT3B, STX19, STX1A, STX2, STX3, STX5, STX6, STXBP1, STXBP2, STXBP3, STXBP4, STXBP5, STXBP5L, STXBP6, STYK1, STYX, SUCLG1, SUCLG2, SUCNR1, SUCO, SUDS3, SUGCT, SUGT1, SULF1, SULT1B1, SULT1C3, SULT1E1, SULT2B1, SUMO3, SUN2, SUOX, SUPT4H1, SUPT7L, SURF4, SUSD2, SUSD5, SUSD6, SV2A, SVIL, SVOP, SWSAP1, SWT1, SYBU, SYCE2, SYCP3, SYDE2, SYF2, SYK, SYNC, SYNCRIP, SYNE2, SYNGAP1, SYNGR2, SYNJ1, SYNJ2, SYNM, SYNPO2, SYNPO2L, SYPL1, SYT1, SYT10, SYT11, SYT2, SYT4, SYT7, SYTL1, SYTL2, SYTL3, SYTL4, SYTL5, SYVN1, SZRD1, SZT2, TAAR1, TAB3, TACC1, TACC2, TACO1, TACR2, TACR3, TACSTD2, TADA1, TAF10, TAF11, TAF15, TAF1B, TAF2, TAF4B, TAF5, TAF5L, TAF6L, TAF8, TAGLN2, TAL2, TANC1, TANC2, TANGO6, TANK, TAOK2, TAOK3, TAPBP, TAPBPL, TAPT1, TARBP1, TARP, TARS1, TARS2, TAS2R13, TAS2R16, TASP1, TATDN1, TATDN2, TATDN3, TAX1BP1, TBC1D1, TBC1D10A, TBC1D10B, TBC1D12, TBC1D13, TBC1D14, TBC1D15, TBC1D16, TBC1D17, TBC1D2, TBC1D20, TBC1D22A, TBC1D23, TBC1D25, TBC1D2B, TBC1D30, TBC1D31, TBC1D32, TBC1D3C, TBC1D3E, TBC1D3G, TBC1D4, TBC1D5, TBC1D8, TBC1D8B, TBC1D9, TBC1D9B, TBCC, TBCCD1, TBCD, TBCE, TBCEL, TBK1, TBL1X, TBL1XR1, TBL1Y, TBL2, TBPL1, TBPL2, TBX20, TBX3, TBX4, TBXA2R, TC2N, TCAF1, TCAIM, TCEA1, TCEA3, TCEAL8, TCEANC, TCF12, TCF25, TCF3, TCF4, TCF7L1, TCFL5, TCHP, TCP11, TCP11L1, TCP11L2, TCTN1, TDG, TDP2, TDRD12, TDRD3, TDRD5, TDRD7, TDRKH, TDRP, TEAD1, TEAD2, TEAD4, TECR, TECRL, TECTA, TEF, TEK, TEKT4, TENM2, TERF2, TERF2IP, TES, TESC, TESK1, TESK2, TESPA1, TET1, TET2, TET3, TEX10, TEX14, TEX19, TEX2, TEX264, TEX36, TF, TFAP2B, TFAP2E, TFAP4, TFB1M, TFCP2, TFCP2L1, TFDP2, TFEC, TFG, TFPI, TG, TGFB2, TGFB3, TGFBR2, TGFBR3, TGIF1, TGIF2LX, TGIF2LY, TGM2, TGM3, TGM4, THADA, THAP1, THAP2, THAP5, THAP9, THBS1, THEM4, THEMIS, THG1L, THOC1, THOC2, THOC5, THRA, THRAP3, THRSP, THSD1, THSD4, THSD7A, THUMPD1, THUMPD2, THUMPD3, TIA1, TIAL1, TIAM2, TIFA, TIMELESS, TIMM10, TIMM17A, TIMM21, TIMMDC1, TIMP3, TINAG, TINAGL1, TINCR, TINF2, TIPARP, TIPRL, TIRAP, TJP1, TJP2, TJP3, TK2, TKT, TKTL1, TLCD1, TLCD5, TLDC2, TLE1, TLE2, TLE3, TLE4, TLE6, TLK1, TLK2, TLL1, TLL2, TLR10, TLR5, TLR7, TM2D1, TM2D3, TM4SF1, TM4SF18, TM4SF4, TM4SF5, TM7SF3, TM9SF3, TMBIM1, TMBIM6, TMC1, TMC2, TMC3, TMC5, TMC6, TMC7, TMCC1, TMCC2, TMCC3, TMCO1, TMCO4, TMCO6, TMED1, TMED10, TMED4, TMED5, TMED6, TMED7-TICAM2, TMEFF2, TMEM100, TMEM102, TMEM106A, TMEM106B, TMEM106C, TMEM107, TMEM114, TMEM117, TMEM125, TMEM126A, TMEM127, TMEM131, TMEM132A, TMEM134, TMEM135, TMEM140, TMEM141, TMEM143, TMEM14A, TMEM14B, TMEM14C, TMEM150C, TMEM154, TMEM161A, TMEM161B, TMEM164, TMEM165, TMEM167B, TMEM17, TMEM170A, TMEM170B, TMEM174, TMEM176B, TMEM18, TMEM181, TMEM184A, TMEM186, TMEM191B, TMEM191C, TMEM192, TMEM196, TMEM200A, TMEM201, TMEM205, TMEM210, TMEM217, TMEM219, TMEM229A, TMEM230, TMEM231, TMEM232, TMEM236, TMEM242, TMEM245, TMEM254, TMEM265, TMEM37, TMEM38B, TMEM39A, TMEM39B, TMEM40, TMEM41A, TMEM41B, TMEM45A, TMEM45B, TMEM47, TMEM50A, TMEM50B, TMEM52, TMEM53, TMEM54, TMEM59, TMEM60, TMEM62, TMEM63C, TMEM64, TMEM65, TMEM68, TMEM74, TMEM79, TMEM86A, TMEM87A, TMEM87B, TMEM89, TMEM8B, TMEM9, TMEM92, TMEM94, TMEM97, TMEM98, TMF1, TMIGD1, TMOD3, TMPPE, TMPRSS11E, TMPRSS12, TMPRSS15, TMPRSS2, TMPRSS4, TMPRSS9, TMSB10, TMSB4X, TMTC1, TMTC2, TMTC3, TMUB2, TMX3, TMX4, TNC, TNFAIP3, TNFRSF10B, TNFRSF10D, TNFRSF14, TNFRSF19, TNFRSF1A, TNFRSF21, TNFRSF25, TNFSF10, TNFSF11, TNFSF15, TNFSF18, TNFSF8, TNIK, TNK2, TNKS, TNNI1, TNPO1, TNPO2, TNRC18, TNRC6A, TNRC6B, TNRC6C, TNS1, TNS2, TNS3, TNS4, TOB1, TOB2, TOM1L1, TOMM40, TOMM40L, TOMM5, TOMM7, TOMM70, TOP1, TOP2B, TOP3B, TOPBP1, TOR1A, TOR1AIP1, TOR1AIP2, TOR1B, TOR3A, TOR4A, TOX, TOX2, TOX3, TP53BP1, TP53BP2, TP53I11, TP53I13, TP53INP1, TP53INP2, TP53TG3, TP53TG3C, TP53TG3D, TP63, TP73, TPCN1, TPCN2, TPD52, TPD52L1, TPD52L2, TPGS1, TPH1, TPH2, TPM1, TPM3, TPMT, TPP1, TPP2, TPPP, TPPP3, TPRA1, TPRG1, TPRKB, TPTE, TPX2, TRA2B, TRABD2B, TRAF1, TRAF3, TRAF3IP2, TRAF3IP3, TRAF4, TRAF7, TRAFD1, TRAK1, TZMP1, UQCC5
Column: 41467_2026_77701_MOESM5_ESM.xlsx-Table_S3-Unnamed_8

Genes (775): ATP23, BLTP3B, CBLL2, CCN4, CCN6, CFAP251, DCAF1, DNAI4, DYNC2I2, GET1, GFUS, LRRC74BNL, NSD2, NSD3, NTAQ1, ODAD4, PTGR3, RAB6D, RTL4, SCAND3, SKIC3, SKIC8, TRAK2, TRAM1L1, TRAM2, TRANK1, TRAP1, TRAPPC13, TRAPPC3, TRAPPC6B, TRAPPC8, TRAPPC9, TRDMT1, TREH, TRERF1, TREX1, TRH, TRIB1, TRIB3, TRIM11, TRIM13, TRIM14, TRIM2, TRIM24, TRIM26, TRIM28, TRIM3, TRIM35, TRIM36, TRIM37, TRIM43, TRIM46, TRIM47, TRIM49, TRIM54, TRIM55, TRIM56, TRIM59, TRIM62, TRIM63, TRIM69, TRIM71, TRIM77, TRIM8, TRIM9, TRIOBP, TRIP11, TRIP12, TRIP4, TRIQK, TRIT1, TRMT11, TRMT112, TRMT2A, TRMT5, TRMT61A, TRMU, TRNAU1AP, TRNP1, TRO, TROAP, TRPC1, TRPC3, TRPC7, TRPM1, TRPM3, TRPM4, TRPS1, TRPT1, TSC22D1, TSC22D2, TSC22D3, TSC22D4, TSEN15, TSEN2, TSEN34, TSG101, TSGA10, TSHZ1, TSKS, TSKU, TSLIG1, TSLP, TSNARE1, TSPAN1, TSPAN11, TSPAN12, TSPAN13, TSPAN14, TSPAN17, TSPAN19, TSPAN3, TSPAN31, TSPAN4, TSPAN5, TSPAN8, TSPO, TSPY10, TSPY2, TSPYL4, TSPYL5, TSR1, TST, TSTD1, TTBK2, TTC13, TTC17, TTC21A, TTC21B, TTC22, TTC23, TTC23L, TTC28, TTC38, TTC39A, TTC39B, TTC39C, TTC6, TTC7B, TTC8, TTC9, TTI1, TTI2, TTK, TTLL1, TTLL11, TTLL3, TTLL6, TTLL7, TTN, TTYH1, TUBA1A, TUBA1B, TUBA1C, TUBB, TUBB4A, TUBB4B, TUBD1, TUFT1, TUG1, TULP3, TULP4, TUSC1, TUSC3, TUT1, TUT7, TWF1, TWF2, TWIST1, TWSG1, TXK, TXLNA, TXLNB, TXN2, TXNDC11, TXNDC12, TXNDC16, TXNDC2, TXNIP, TXNL1, TXNL4A, TXNRD1, TYMP, TYRO3, TYRP1, TYSND1, TYW1, TYW1B, TYW5, U2AF2, UACA, UAP1, UBA5, UBA52, UBAC1, UBAC2, UBALD1, UBALD2, UBAP1, UBAP2, UBAP2L, UBB, UBC, UBE2B, UBE2D2, UBE2E1, UBE2E2, UBE2E3, UBE2F, UBE2G1, UBE2G2, UBE2H, UBE2I, UBE2J1, UBE2L3, UBE2L6, UBE2N, UBE2Q1, UBE2R2, UBE2S, UBE2T, UBE2V2, UBE2W, UBE2Z, UBE3A, UBE3D, UBE4B, UBFD1, UBL3, UBN2, UBP1, UBQLN4, UBR2, UBR4, UBR5, UBTD1, UBTF, UBXN7, UCHL5, UCK1, UCK2, UCN3, UCP2, UCP3, UEVLD, UFC1, UFD1, UFL1, UFM1, UFSP1, UGCG, UGDH, UGP2, UGT1A1, UGT2A3, UGT2B10, UGT2B15, UGT2B4, UGT8, UIMC1, ULK1, ULK3, ULK4, UMAD1, UMODL1, UMPS, UNC13A, UNC13B, UNC5B, UNC5C, UNC93B1, UNG, UPB1, UPF2, UPF3A, UPK3A, UPK3BL1, UPP1, UPP2, UQCC1, UQCC2, UQCC3, UQCR11, UQCRB, UQCRC2, UQCRHL, URAD, URB2, USF1, USF3, USO1, USP1, USP10, USP13, USP14, USP16, USP17L10, USP18, USP2, USP22, USP25, USP28, USP3, USP31, USP32, USP34, USP35, USP36, USP38, USP43, USP45, USP47, USP48, USP50, USP54, USP6, USP6NL, USP7, USP8, USP9X, USP9Y, UTP14A, UTP14C, UTP18, UTP23, UTRN, UTY, UVRAG, UVSSA, UXS1, VAMP1, VAMP4, VAPA, VARS2, VASH1, VASN, VASP, VAV2, VAV3, VAX2, VCAM1, VCAN, VCL, VDAC1, VDAC3, VDR, VEGFA, VEGFC, VEPH1, VEZT, VGF, VGLL3, VGLL4, VIL1, VILL, VIPR1, VIT, VKORC1, VKORC1L1, VLDLR, VMP1, VNN1, VPS13A, VPS13B, VPS13C, VPS13D, VPS18, VPS26A, VPS28, VPS29, VPS33A, VPS37A, VPS37B, VPS37C, VPS37D, VPS45, VPS4B, VPS51, VPS53, VPS54, VPS72, VPS8, VRK1, VRK2, VRK3, VSIG10, VSIG10L, VSIG2, VSIG8, VSNL1, VSTM2L, VTA1, VTCN1, VWA2, VWA3A, VWA3B, VWA5B2, VWA7, VWA8, VWC2L, VWCE, WAPL, WASF1, WASHC1, WASL, WBP1, WBP1L, WBP4, WDFY1, WDFY2, WDHD1, WDPCP, WDR1, WDR13, WDR17, WDR19, WDR20, WDR25, WDR26, WDR31, WDR4, WDR41, WDR44, WDR48, WDR55, WDR59, WDR6, WDR62, WDR7, WDR70, WDR74, WDR75, WDR82, WDR89, WDR90, WDR91, WDSUB1, WEE1, WFDC10A, WFDC2, WFDC3, WIF1, WIPI1, WIZ, WNK1, WNK3, WNT11, WNT2, WNT3, WNT5B, WNT7B, WNT8B, WNT9A, WSB1, WSB2, WT1, WTAP, WTIP, WWC1, WWC3, WWOX, WWP1, WWP2, WWTR1, XBP1, XCR1, XIAP, XIRP1, XIRP2, XK, XKR9, XPNPEP1, XPNPEP2, XPO1, XPO4, XPOT, XPR1, XRCC2, XRCC3, XRCC4, XRN1, XXYLT1, XYLB, YAF2, YAP1, YARS1, YARS2, YBX1, YBX2, YBX3, YEATS4, YES1, YIF1B, YIPF2, YIPF5, YPEL1, YPEL2, YPEL3, YPEL5, YRDC, YTHDC2, YTHDF2, YWHAE, YWHAH, YWHAQ, YWHAZ, YY1AP1, YY2, ZAR1, ZAR1L, ZBBX, ZBED1, ZBED3, ZBED4, ZBTB10, ZBTB16, ZBTB18, ZBTB2, ZBTB20, ZBTB24, ZBTB25, ZBTB3, ZBTB35, ZBTB37, ZBTB38, ZBTB39, ZBTB40, ZBTB42, ZBTB43, ZBTB44, ZBTB48, ZBTB5, ZBTB7B, ZBTB7C, ZBTB8B, ZBTB9, ZC2HC1A, ZC3H14, ZC3H15, ZC3H18, ZC3H3, ZC3H4, ZC3H6, ZC3HAV1, ZC3HC1, ZCCHC2, ZCCHC24, ZCCHC3, ZCCHC4, ZCCHC7, ZCCHC8, ZCWPW2, ZDHHC11, ZDHHC13, ZDHHC16, ZDHHC17, ZDHHC18, ZDHHC2, ZDHHC20, ZDHHC23, ZDHHC5, ZDHHC7, ZER1, ZFAND1, ZFAND2B, ZFAND3, ZFAND4, ZFAND5, ZFAND6, ZFAT, ZFC3H1, ZFHX3, ZFHX4, ZFP36, ZFP36L1, ZFP36L2, ZFP62, ZFP64, ZFPM1, ZFPM2, ZFX, ZFYVE16, ZFYVE19, ZFYVE21, ZFYVE28, ZFYVE9, ZG16, ZG16B, ZGRF1, ZHX1, ZHX2, ZHX3, ZIC2, ZIC4, ZKSCAN1, ZKSCAN2, ZMAT3, ZMIZ1, ZMIZ2, ZMPSTE24, ZMYM2, ZMYM4, ZMYND11, ZMYND8, ZNF10, ZNF140, ZNF143, ZNF148, ZNF155, ZNF184, ZNF205, ZNF217, ZNF219, ZNF24, ZNF248, ZNF25, ZNF250, ZNF251, ZNF254, ZNF263, ZNF274, ZNF277, ZNF280C, ZNF280D, ZNF281, ZNF282, ZNF292, ZNF296, ZNF311, ZNF318, ZNF320, ZNF324B, ZNF331, ZNF333, ZNF335, ZNF337, ZNF34, ZNF341, ZNF366, ZNF367, ZNF384, ZNF385A, ZNF385B, ZNF395, ZNF397, ZNF407, ZNF410, ZNF414, ZNF428, ZNF429, ZNF43, ZNF431, ZNF433, ZNF44, ZNF440, ZNF441, ZNF443, ZNF444, ZNF446, ZNF451, ZNF462, ZNF467, ZNF468, ZNF48, ZNF487, ZNF493, ZNF497, ZNF507, ZNF511, ZNF517, ZNF518A, ZNF518B, ZNF519, ZNF524, ZNF529, ZNF532, ZNF541, ZNF547, ZNF557, ZNF558, ZNF563, ZNF564, ZNF57, ZNF575, ZNF579, ZNF589, ZNF592, ZNF595, ZNF600, ZNF608, ZNF609, ZNF618, ZNF619, ZNF621, ZNF622, ZNF623, ZNF626, ZNF627, ZNF628, ZNF629, ZNF639, ZNF641, ZNF644, ZNF648, ZNF649, ZNF653, ZNF668, ZNF669, ZNF672, ZNF675, ZNF678, ZNF680, ZNF682, ZNF687, ZNF689, ZNF692, ZNF697, ZNF7, ZNF700, ZNF701, ZNF703, ZNF704, ZNF706, ZNF710, ZNF714, ZNF717, ZNF718, ZNF726, ZNF74, ZNF747, ZNF750, ZNF76, ZNF763, ZNF764, ZNF768, ZNF77, ZNF775, ZNF777, ZNF782, ZNF784, ZNF799, ZNF804A, ZNF816, ZNF823, ZNF827, ZNF837, ZNF844, ZNF846, ZNF860, ZNF90, ZNF91, ZNF92, ZNFX1, ZNHIT1, ZNHIT2, ZNHIT6, ZNRF1, ZNRF2, ZP2, ZP3, ZPLD1, ZRANB1, ZSCAN1, ZSCAN10, ZSCAN12, ZSCAN2, ZSCAN20, ZSCAN22, ZSCAN30, ZSWIM2, ZSWIM5, ZWINT, ZXDC, ZYG11A, ZZZ3
Column: 41467_2026_77701_MOESM5_ESM.xlsx-Table_S3-Unnamed_9

Genes (107): ABRACL, ACADVL, ACO2, AK1, AK2, ALDOC, ANP32A, ANP32B, ANXA5, ARF1, ARF3, ARHGDIA, ATIC, ATP5F1D, ATP5F1E, ATP5PB, ATP5PD, BLVRA, CARS1, CCAR1, CHCHD2, CLTA, CNDP2, COX4I1, COX5A, COX5B, DUT, ECH1, ECI1, EEF1B2, EIF4H, ERH, EWSR1, FAM162A, G6PD, GSTZ1, HADH, HEBP2, HINT1, HMGB1, HMGB2, HPRT1, IARS2, LGALS1, LSM3, MAP4, MATR3, MRPL12, MRPL50, MT-ATP6, MTPN, NCOA6, NDUFS3, NFYA, NFYB, NFYC, NME1, PA2G4, PDAP1, PFDN2, PGD, PGLS, PPA1, PRDX4, PRKCSH, PRMT1, PSAT1, PSMA1, PSME1, PTMS, RAB14, RAB1A, RAB2A, RAB3B, RAB3C, RAB7A, RBBP7, RPS21, RPS6, S100A11, SEC61B, SET, SFN, SFXN1, SND1, SNRPA1, SNRPD1, SNRPD2, SNRPF, SNRPG, SRSF2, SRSF3, SRSF7, ST13, TALDO1, TBCA, TFG, TMEM205, TMSB10, TRA2A, TUBA1A, TXNDC17, UBE2N, UQCRB, VAPA, VDAC1, YBX1
Column: 41467_2026_77701_MOESM6_ESM.xlsx-Table_S6-Unnamed_1

Paper: PMC13669353 (part 3 of 3)
